Paper: PMC7131892 (part 162 of 222)
Gene lists read by software from the paper's tables and supplementary files (Rummagene). Names were converted to human gene symbols, whatever the organism studied; row order is not kept.

Column: NIHMS1554664-supplement-Sup_DataSet_4.xlsx-GO_ALS_FB-Unnamed_71
Genes (111): ABCA2, ABTB3, ACSM1, ACTR10, ACVR1C, AKT1, APAF1, APOA1, APOA2, ARHGEF7, ARPC4, ASPN, BLOC1S6, CACNA2D4, CATSPER3, CAV3, CEBPA, CNN3, COX5B, CPLX1, DEFB4B, DRD3, EPAS1, EPHB6, EPO, ERCC6, ESPL1, ESRRA, FDPS, FGD4, FLNC, FN1, GABARAP, GHRHR, GLB1, GOLGA2, GRB2, GRHL3, GRM7, GUCY1A2, GXYLT1, HRH1, HSP90AB1, ID1, IPO9, IRAK2, ITGB3, JPH1, KDSR, KLHL41, KMO, KRCC1, LRIG2, LRPPRC, LRRC4, LRRTM2, MAGI2, MAP3K1, MAPK7, MDM2, MEIOC, NCLN, NOTCH1, PDPK1, PEDS1-UBE2V1, PIK3C2B, PINK1, PLA2G2F, PLAAT2, PLCD4, PLSCR2, PRM1, PROX1, PSAP, RAB17, RAB35, RNF8, RPL24, RPL7, RPS28, RRAGA, RTN4, RUVBL2, SDC2, SEC13, SESN3, SH3RF2, SLC22A2, SLC37A2, SLC8B1, SLC9A4, SORBS2, SPG21, SRC, SRF, SSTR1, TEK, TESK1, TGFB1, TMED3, TMEM33, TMEM38B, TNKS, TOR1A, TP53, TRAF6, TRIP4, TRPV2, TTBK1, ZP3, ZWINT

Column: NIHMS1554664-supplement-Sup_DataSet_4.xlsx-GO_ALS_FB-Unnamed_72
Genes (107): ABCC4, ACSBG1, ADRA2A, AJAP1, AKAP6, ANGPTL4, ANP32E, ANXA2, AP3B1, ARHGAP35, ARID3A, ARL2BP, ARPC1A, B2M, BCL11A, BGLAP, BHLHE40, BMPR1A, BNIP3, C1QTNF12, CCAR2, CCL25, CCNT1, CCR6, CENPK, CEPT1, CLCN3, CSGALNACT2, CUBN, CYP2U1, CYP3A4, DSP, ELOVL3, EXT2, FBXO43, FLT3, FN1, GAA, GAREM1, GJA1, GLI3, GPC5, HBEGF, HID1, HMGCR, HSP90AB1, ID1, IL33, INPP5F, JTB, JUN, KCNK16, KLHL10, LAMTOR1, LHX6, LIAS, LMOD2, LPO, LRRK2, LYN, MAG, MAPK15, MRPL49, MYO5C, NCALD, NEK11, NF1, NGF, NPAS3, NSMCE3, OIT3, OXTR, PDCD6, PFKFB2, PINK1, PLEK, POM121L12, RAB11FIP3, RERE, RFT1, RIMS3, RNF114, RNF213, SCN3A, SEMA4D, SH3GL2, SIRT4, SLC39A14, SLC4A9, STAT5A, STK25, STK39, SUCLA2, SV2A, SYT9, TCF21, TIMP4, TNFSF11, TPBG, TPM1, TRIB1, TSSK6, TTN, TULP1, UBE2V1, USP37, WDR19

Column: NIHMS1554664-supplement-Sup_DataSet_4.xlsx-GO_ALS_FB-Unnamed_73
Genes (105): ABAT, ADAMTS7, AP1G1, ATF2, B3GNT2, B4GALT4, BACH1, BRK1, CA2, CALM2, CDK2, CDK5R2, CDKN2D, CERS2, CNTF, CNTN2, CPLANE1, CRIPT, DCTN4, DOCK8, DVL3, EDN3, ERN1, ERP29, F2, FAM20C, FASTKD4, FAU, FBXO32, FGF12, FOXO3, GAN, GRB7, HAMP, HAP1, HPSE, HYAL3, IAPP, IGF2BP1, IQGAP1, IRAK2, JPH3, KCNJ1, KCNK6, KDR, KLF4, KLHL21, LDLR, LPIN1, LYN, MCOLN1, MGAT5, MINPP1, MSH3, MTOR, NAPEPLD, NEURL1, NFE2L2, NFIB, NODAL, NOG, NSG1, NTRK1, P4HA1, PDE4D, PDGFRA, PIN1, PLEKHA3, PLXNB2, POGZ, PRDX2, PRM3, RAB5C, RACK1, RAD51B, RBCK1, RER1, RGS4, RNF166, RNF38, RPS6KA1, RRAGA, SH3GLB1, SH3RF2, SHPK, SIRT1, SLC12A7, SLC16A14, SLC17A7, SLC51A, SMPD3, SNX3, SOCS3, SQSTM1, STX2, SUFU, SYBU, TGFB1, TMOD2, TNIP2, TRAK2, TTYH3, TUT4, TWIST1, UBE2O

Column: NIHMS1554664-supplement-Sup_DataSet_4.xlsx-GO_ALS_FB-Unnamed_74
Genes (104): APOA2, APP, ARAP1, ARID3A, BIRC5, BMPR2, BRK1, CCNY, CDKN1C, CHRNB4, CMTM6, COL4A3, CSGALNACT2, CSNK1A1, CSPG4, CTSL, CYP3A4, DHRS3, DLG4, ETS1, FABP1, FBXL15, FBXO15, FOXP2, GABRA2, GATA3, GBP1, GNAI2, GOLPH3, GRIN2D, HAS2, HAVCR2, HCLS1, HCN2, HERC2, HIP1, HJURP, IL1B, IL4, INO80, IRS2, ITGB2, ITGB3, KCNS2, KLF12, KSR1, LAMTOR3, LRRC8A, LYN, MADCAM1, MAP3K5, MAPKAPK2, MEF2D, MTPN, MUC16, MYBL1, MYC, MYL11, NAA11, NDUFB5, NOC2L, NODAL, NPM2, NPS, NTRK2, ORMDL2, PAK1, PDGFRB, PDHB, PEF1, PIK3CA, PINK1, PLA2G4A, PLA2G6, PLIN3, PNPLA8, PROX1, PRR12, PRR5L, PSEN2, PYHIN1, RNF152, RPS27A, SEPTIN4, SFRP1, SH3GLB1, SIVA1, SLC4A3, SMURF1, SST, STARD4, STIL, SYT12, SYT17, TBCK, TGM2, TIMP4, TMED10, TNP2, UGT2B4, UNC13B, USP20, VANGL2, WNT1

Column: NIHMS1554664-supplement-Sup_DataSet_4.xlsx-GO_ALS_FB-Unnamed_75
Genes (101): ABTB2, ACRBP, ADAMTS7, ADORA1, AGAP2, AKT1, ANXA2, ATP13A1, ATP1B2, ATP2A2, B3GNT7, BCL6, BDP1, BLOC1S6, BMP4, BNIP1, BOD1, C1QBP, CCAR2, CD36, CHRM5, CHST11, CNIH2, CREB1, CTSF, CTSV, CXCL12, CYP3A7, DCC, DRD2, EGFR, EGLN1, ELANE, EPHA2, EPO, FLOT2, FOXP1, GADD45B, GIP, GPC6, GPR21, GRIA4, GRM3, IFT122, IFT54, IL13, KBTBD8, KCNJ6, KLHDC7B, KLHL1, MAD2L2, MANBA, MME, MPL, NCK1, NDUFAF1, NPR2, NSG2, NUP85, PALLD, PAX8, PIGR, PIGT, PIK3R4, PLA2G2D, PMAIP1, PPP3CA, PRKCG, PROX2, PTN, PYDC2, RAB11FIP3, RABAC1, RAD50, RAMP3, RANBP1, RNF207, SDC3, SDC4, SIM2, SLC22A7, SLC27A4, SLC51A, SLC5A1, SLC9A2, SLX4, SMO, SMPD2, SNX4, SPTY2D1, STAT3, SUFU, TF, TNNI1, TWF2, UBE2U, UBR5, USH1G, VAMP8, XDH, ZBTB17

Column: NIHMS1554664-supplement-Sup_DataSet_4.xlsx-GO_ALS_FB-Unnamed_76
Genes (97): ABCA3, ACTN4, ACTR8, ADGRL3, AGT, BCL11A, CARD16, CASP2, CATSPER3, CBLC, CCNE1, CENPB, CITED2, CKB, CLCA2, CLDN5, CLTB, CRKL, CYP11B1, CYP4F2, DSEL, DYNC1LI2, EREG, EXOC1, EXTL1, F10, FBXO5, FOXA2, FUT3, GBA1, GMFG, GTF2H2, GTPBP4, HES5, HSPA8, IGFBP5, IL10, INHBB, KIF3A, KRT8, LRFN1, MAP3K8, MIIP, MRPL10, NANP, NPS, OGG1, PDCD10, PIK3CG, PIK3R3, PINK1, PIP5K1A, PLCG2, PMVK, PNPT1, POMZP3, POU4F1, PRKAR1A, PROS1, PTPN1, PTPRS, PYHIN1, QRSL1, RB1, RCHY1, RFFL, RFTN2, RHBG, RIMS2, RNF166, RNF207, RPS27A, S100A1, SCUBE1, SFRP1, SHARPIN, SLC16A9, SLC5A4, SLC5A7, SNX17, SOX4, STK11, TANK, TENT2, TERF1, TFAP2E, TINAG, TNFSF11, TOB2, TPH2, TRAF3, TRIM32, TSPYL5, UBR1, VAPB, XRCC2, ZNF385C

Column: NIHMS1554664-supplement-Sup_DataSet_4.xlsx-GO_ALS_FB-Unnamed_77
Genes (96): ADH6, ADORA2A, AGO3, ANAPC10, APOA1, APOA2, ARPC1B, BAG5, BCL2L1, BCL6, C9orf72, CACNA1I, CANT1, CAPN2, CAV1, CCDC47, CCDC88A, CHID1, CHRM3, CNOT9, CRIP1, CSF1, CSPG4, CTSV, CYGB, DLC1, DLG5, ENG, ENPP1, FFAR2, FGF23, GADD45A, GALNT14, GPAM, GPI, GRID2, HAUS6, HIP1R, HTR2B, IL1RN, IRAK4, JAK2, KDELR1, KLF4, LARP4, LIN7B, LRRK2, MAP2K6, MDH1B, MFSD2A, MSX1, MUC6, MXI1, NAPB, NLRC4, NPM1, PCTP, PDGFB, PGLYRP3, PHETA1, PINK1, PIWIL2, PLB1, PLSCR4, POU6F1, PRKAG3, PROZ, RAB5A, RCHY1, SCAP, SCN3A, SCRIB, SEC24C, SGPP1, SH3BP5, SHANK3, SHPRH, SLC12A6, SLC15A3, SLC1A4, SLC26A8, SLC27A4, SLC51B, SOX9, SPOPL, SQSTM1, STAG1, TBC1D10A, TMPRSS13, TP53, UBE2D2, UBE2L3, WNT1, ZDHHC3, ZMIZ1, ZNF304

Column: NIHMS1554664-supplement-Sup_DataSet_4.xlsx-GO_ALS_FB-Unnamed_78
Genes (95): ABCG1, ABTB2, APLNR, ATF6, B4GALT5, B4GAT1, BMP4, BRD4, CCL2, CCL21, CCT2, CERS1, CLCA2, CLDN17, COL1A2, CTHRC1, CXCL12, CYP4A11, CYP4A22, DAB2IP, DDX5, DSTYK, EME2, EPAS1, FBXL22, FFAR1, FGFR4, FGG, FUCA1, FUT9, GAL3ST1, GIP, GRID2, HSPA2, HTT, IDH1, IFT122, IL1B, KCNK10, KPNA1, KTN1, LATS2, LRRC4B, MAP1S, MAPK8, MINDY3, MSX2, MTOR, MUC1, MYO10, NAPA, NEK4, NPPC, PASK, PIGZ, PIK3R1, PRELID1, PROCA1, PSMC3, RANGAP1, RAPGEF4, RHBDD1, RHO, RHOT1, RNF112, RPH3AL, RPL26, S100A1, SAT2, SEPTIN9, SERP1, SERPINE2, SLC11A2, SLC5A9, SMAD3, SMURF1, SPP1, STAM2, STAT5B, SYF2, SYNGR4, TAB1, TERF1, TGFB1, TNRC18, TSPAN15, TTYH2, UBE2G1, VEGFA, WNT7A, XIRP2, ZBED3, ZDHHC13, ZFP36L1, ZPR1

Column: NIHMS1554664-supplement-Sup_DataSet_4.xlsx-GO_ALS_FB-Unnamed_79
Genes (95): A4GALT, ABHD17A, AHSA1, AKT1, AQP1, ARIH1, ATP1A3, AZIN2, B4GALT3, BAG5, BMP10, C5AR2, CANX, CCK, CCL21, CCND1, CDH23, CENPF, CHST2, COL1A1, CREB1, CYP1A2, DCTN3, DHTKD1, DUSP3, EGFR, F10, FBXO44, FGA, FSCN2, GART, GOLGA2, GPC5, GRIK2, GUCY1A1, H3C13, HAUS1, HOMER1, INPP5F, ITFG2, ITGB2, KCNJ9, KCNS2, KLF4, KNSTRN, KRAS, LSP1, MARCHF6, MCFD2, MFSD2A, MIB2, NEUROG3, NLRP1, NR1D1, NR2C1, NSMF, PDSS2, PIM1, PLB1, PLEKHB2, PLS1, PNKD, POFUT3, PPP1R1B, PYHIN1, RAB14, RAB3A, RAB3D, RASA1, RGS4, RPL22L1, RTN4, SCGB1A1, SEPTIN5, SHANK1, SLC10A1, SLC41A1, SLC6A3, SLC8A2, SMAD3, SPNS1, SYCP1, TCL1A, TFCP2L1, TGM2, TOPORS, TSC1, UBC, USP8, VASP, WASHC2A, WDR48, WNT5A, WNT7B, ZNF675

Column: NIHMS1554664-supplement-Sup_DataSet_4.xlsx-GO_ALS_FB-Unnamed_80
Genes (94): ADORA2A, AGRN, AKR1C1, ALDH1A1, AREG, ARRB1, ATXN2, BEST4, BGLAP, CARM1, CCR7, CD3G, CDK5, CENPH, CHST1, COL3A1, DAB2IP, DIPK2A, DNAAF1, ECE1, EIF5, ELP3, EZR, FABP4, FGB, FOXP1, GHSR, GOLIM4, GPLD1, GRIK5, H1-10, HES1, HIP1R, HTRA2, IFI16, KCNJ6, KLF7, KLHL26, KLKB1, LACRT, LMOD1, LMX1A, LRRC52, MARCHF2, MC1R, MED10, MGAT4B, MICU1, MIS18BP1, MYLK3, NAPG, NFKB1, NKD2, OBSL1, OPA1, ORMDL1, OTUB1, OVOL2, PAK1, PEA15, PIP5K1C, PITPNM1, PLA2G2C, PLA2G4F, PLBD1, PLEK, PRDM9, PRKAR1A, PSD2, PTN, PTPRD, RAB3A, RINL, RPA2, RPS14, SACK1A, SGSH, SLC16A7, SLC44A3, SLC8A3, SMAD3, SPINT1, SPPL2A, STAT3, STK25, SYCE1L, TBX2, TELO2, THBS1, TNNT3, TOPORS, TRPC4, UQCRC2, VGF

Column: NIHMS1554664-supplement-Sup_DataSet_4.xlsx-GO_ALS_FB-Unnamed_81
Genes (93): ADH1A, ADNP, AFAP1, AGAP2, AKAP6, ALDH9A1, ATG4B, B3GALT2, B3GALT6, CASP6, CAV1, CCL7, CCNB1, CCNH, CDKN1B, CEP55, CHRNB4, CLN6, COPE, COPG1, CRYAB, CTDSP1, CYP2C19, DNAJB9, EFNA4, EFNB3, FGD2, GABARAP, GDNF, GGA1, GOLT1A, GORASP2, GPC6, GRIN2C, H3-5, IGFBP5, IKZF3, ILK, INO80D, ITGB3, KCNA5, KIF23, LRRC52, MAP1B, MAP2K5, MARCHF5, MKRN1, MYB, NDUFB10, NEIL2, NETO1, NEUROD1, NOP56, NUMB, PCLO, PDGFD, PIK3CA, PLA2G2A, PLAGL1, PLEKHA3, PLRG1, PM20D1, PRELP, RAP2A, RCHY1, RPL36AL, RRAS, SCG2, SGO1, SHC3, SLC16A5, SLC35F6, SLC44A2, SLC46A2, SMARCA5, SMO, SPINK1, SPINT2, STARD5, STX1A, TGFB2, TNFRSF11A, TNNI2, TRPC4AP, TSHZ3, TUSC2, UBC, VNN1, WEE2, WNT7A, XPR1, ZBTB16, ZNF639

Column: NIHMS1554664-supplement-Sup_DataSet_4.xlsx-GO_ALS_FB-Unnamed_82
Genes (93): ABTB3, ACTR1A, ALDH1A2, APOA1, ASIC1, ATP6V1B2, B3GNT4, BCL2, BCL2L1, BET1, BIRC7, BTBD18, C1RL, C2CD2L, CACNG2, CALCA, CALU, CCL8, CCT7, CDC50A, CEBPA, CHMP1A, CHMP4B, CNOT9, COMMD1, COPB2, CRABP1, CTSS, CYB5A, CYP1B1, DCLRE1B, DLG4, EN1, ERCC6, EXOSC9, EXTL2, FABP4, FBXO22, FMN2, FOXO3, FUT1, FUT5, GDF9, GHRHR, GLUL, H2AX, HBA2, HIP1, HYAL3, HYCC1, ID1, ID2, IL2, JAK2, KAT6B, KCNF1, KIDINS220, LMNTD1, MARK1, MELTF, METTL17, MICALL1, MYO5A, NALCN, NDNF, PCSK9, PDGFA, PEF1, PIK3C2G, PLA2G2E, PSMD14, PTPN6, PTPRJ, RAB3GAP1, RNF138, ROPN1B, SEC14L1, SEMA4C, SHANK1, SIRT3, SLC17A5, SLC20A1, SLCO1B1, SMURF1, SNCA, STX8, SYNE1, TCN2, TFR2, TIAM1, TRPM4, XCL1, ZNF205

Column: NIHMS1554664-supplement-Sup_DataSet_4.xlsx-GO_ALS_FB-Unnamed_83
Genes (93): ABCD2, ABL1, ADRA2A, AGRN, AHCTF1, ATF3, B3GALNT2, BUD31, C5AR2, CAP1, CAV2, CBR4, CCL1, CCN2, CCNH, CDC42BPB, CELA1, CFL1, CHP1, CITED2, CLN6, CTDSPL, CTSS, CYP27B1, EEF1A2, EMB, ESYT2, EXOC8, FBXO21, FBXO5, FOXA1, G3BP2, GAL3ST3, GCK, GHRL, GPC5, GRM7, IGF1R, INO80B, KDR, KIF11, KLKB1, LAMC1, LNPEP, LOXHD1, LYN, MDM2, METAP2, MIS18A, MST1, MUC12, MVD, NEUROG3, NFE2L2, NOXA1, NR0B2, OMG, ONECUT2, PA2G4, PHC3, PIN1, PKD2, PLA2G12A, PRDM16, PRKCD, RAD21L1, RELA, RMND5A, RPL27A, SHANK2, SHCBP1L, SLC10A7, SLC4A10, SLC6A2, SMPDL3B, SNTG1, SPPL2C, STK24, STX3, SUN2, SYT11, SYT5, TFCP2L1, TNFSF12, TPM4, TSPYL1, TUBG1, UBE2V1, UQCRQ, WNT10B, XCL2, ZBTB16, ZEB2

Column: NIHMS1554664-supplement-Sup_DataSet_4.xlsx-GO_ALS_FB-Unnamed_84
Genes (88): AKR1C3, APBA1, APOA4, ARPC1A, ARV1, B3GNT3, BHLHE41, BHMT, CACNB2, CCNA2, CD248, CDC25B, COG3, CRHR1, DCLK1, DEFA1, DUSP1, ENG, EOGT, ESRRB, FER, GDF15, GFAP, GOLGA8A, GSN, H3-3A, HTR2B, IPO4, ITGAV, KCNT2, KCTD13, KCTD6, KIF3A, LPO, LRP8, LUZP1, MACF1, MAP7, MAPK14, MDM2, MRPL16, MSH6, MYF5, NMU, OLFM4, PACSIN2, PADI4, PCSK4, PCSK5, PCSK6, PDCD6, PIGT, PIK3R5, PLA2G1B, PPT1, PRELP, PRKCI, PRKCSH, PSMC3, PTTG2, RAB8A, RB1, RELA, RPS27A, RSPH1, SDC2, SDHC, SENP2, SGK1, SHH, SLC22A14, SLC25A16, SLC30A4, SLC6A9, SMARCC1, SNAP25, STAT2, STX1A, TAOK3, TMED5, TNS4, TOP2A, TRIM23, TRPV4, UBB, UCHL1, ZDHHC17, ZP3

Column: NIHMS1554664-supplement-Sup_DataSet_4.xlsx-GO_ALS_FB-Unnamed_85
Genes (88): ABCA2, ADH7, ADORA1, ADRA1A, AGAP2, ANGEL2, AP1S1, ARIH1, B3GALT6, BATF3, BCL2, BMAL1, BOK, CACYBP, CD5, CHST13, CLSTN2, COLGALT1, CYP2S1, DLC1, DNAJB14, DPM2, EEF2, EPS8, ERBB2, EREG, EXOC2, FMN1, FNTA, GM2A, GNB4, GPC2, GPRC6A, H4C16, HOXB3, HS1BP3, ID2, IL10, IL2, INPP5E, KASH5, KLF15, KLHL38, KMT5C, LRP4, LRRC52, LRRK2, MGP, MTSS2, NETO1, NLRC5, NMU, NPNT, PAOX, PITPNA, POGLUT1, PRKAA1, PRSS37, PSMC2, RAD51AP1, RARA, RASSF2, RELA, RNF38, RNF6, RPS7, SDR16C5, SEC31A, SESN2, SFPQ, SH3RF2, SKP2, SLC18A3, SLC22A7, SLC26A1, SLC36A1, SLC6A11, SNCA, STARD10, TAB1, TEX14, TRH, TRPA1, UBFD1, UQCRC2, VAMP4, VIL1, XBP1

Column: NIHMS1554664-supplement-Sup_DataSet_4.xlsx-GO_ALS_FB-Unnamed_86
Genes (89): ADAM17, AFG3L2, AKT1, ALDH3B2, ANGPT4, ANO6, AP2A1, ARHGAP32, ARRB1, ARRB2, ASF1A, ATP6V1A, CACNA1H, CALCA, CAMSAP2, CCNB1, CDK4, CENPE, CFL1, CHN1, CIDEA, COMMD1, CYB5D2, DDC, DERL1, DPAGT1, DRD2, DYNLL2, EGFR, EHD4, EN2, EPAS1, EXT1, FABP5, FBXO11, FUT2, GHR, GLRA3, GRP, GSC, H3-3A, HRC, HTR3A, INPP5K, INTS1, KCNF1, KLHL21, LMOD2, LTBR, MAD2L2, MBOAT7, METTL3, MUC5AC, MYC, MYH10, NCF4, NDUFS6, NIPAL2, NPPB, NRXN2, NSG1, PPP1R9A, PRDM2, PTPRJ, RELA, RHBDD3, RNF166, RPS6KB1, SERPINB13, SLC12A4, SLCO2A1, SMAD3, SMO, SOHLH2, SPTA1, SRP68, ST18, STARD5, SULT1A1, SYCP1, TOMM20, UBE2U, VAMP2, WDFY3, WDR35, WFS1, YKT6, ZNF831, ZWINT

Column: NIHMS1554664-supplement-Sup_DataSet_4.xlsx-GO_ALS_FB-Unnamed_87
Genes (86): ADAMTS10, ADH1B, AKT3, ANKRD1, AP4S1, APOE, APOF, APTX, BAIAP2, CACNB3, CACNG2, CD320, CDK2, CDK5, CENPW, CLCA2, CLOCK, COL18A1, COL5A1, COQ2, CPT1A, CREB1, DEFA3, DNM1, DRD3, EGR1, EIF3E, FBXO15, FUT7, GABRA6, GABRG1, GPC6, GYG1, HEYL, HIF1A, HNRNPA0, HUS1, IFT172, INO80, KALRN, KBTBD8, KIF14, KIF20A, KLHL11, MAP2K5, MAPK14, MAPKAP1, MED13, MEPCE, MTFR2, MYBPH, MYORG, NCF1, NKX3-1, NLGN1, P2RX4, PAK1, PI4KB, PIK3C2B, PINK1, PKIB, PLA2G5, POPDC2, PRDM9, PSAP, RARG, RASSF9, RPSA, SEC24B, SELPLG, SERINC3, SIK1, SLC12A5, SLC22A13, SLC26A6, SLC30A3, SLC39A14, SNAI1, SNAP25, STAT3, STIM2, STK24, SYNPO, TRIB1, UCHL5, UNC13B

Column: NIHMS1554664-supplement-Sup_DataSet_4.xlsx-GO_ALS_FB-Unnamed_88
Genes (87): ABCD2, ACTN4, ACVRL1, AKR1C2, ANO6, APBA1, ATP6V1B1, B4GALNT4, BGLAP, BMP5, CAB39, CAPN10, CCAR2, CD40, CHST6, CMTM8, CREB1, CRY2, CYP7A1, DBNL, DCTN3, DDX5, DENND1A, EEF1D, ENAM, FEM1A, GABRB2, GAS6, GLMN, GNPNAT1, GPC5, GPLD1, GRIK2, GRIN1, HNF1A, IL23A, JUP, KAT2B, KIF20B, KL, LGALS9, LRRFIP1, LRRTM1, MAD2L1BP, MDH2, MEIOC, MIF, MTTP, MYH11, MYOD1, NACC2, NDST3, NEU4, NLRP12, NSMF, OGDHL, P2RX3, PEMT, PHOX2A, PIP5K1A, PSMC3, PSMD9, PTAFR, RAB32, RGCC, SCAMP5, SCN11A, SF1, SGIP1, SHARPIN, SLC10A2, SLC27A1, SMARCC1, SOHLH1, SREBF2, STIM1, SYT4, TAPBPL, TARDBP, TIRAP, TNFSF4, TOPBP1, TUSC3, UBC, UBE2O, USP3, ZFYVE28

Column: NIHMS1554664-supplement-Sup_DataSet_4.xlsx-GO_ALS_FB-Unnamed_89
Genes (87): A3GALT2, ABHD17C, ABTB2, ADAM2, ADAMTS12, AGRN, AHCYL1, AKR1B10, AP1G2, ARAP3, ASIC1, ATP1B1, BOK, BTBD9, CACNB2, CACNB3, CAMK2G, CCKBR, CDH2, CDKN1A, CENPV, CKB, CNR1, CSNK1G2, EFR3A, FOXO3, GALNT10, GHSR, GLRA1, GOSR2, GPC2, GPLD1, GUCA1B, GZF1, HAX1, HNF4A, IFNG, INS, JAG2, KCNN4, KIF2B, KLB, KLK3, KNL1, LMBRD1, LPCAT1, MAP9, MAPK3, MARCHF1, MEN1, MTHFR, MYO18B, NDEL1, NDUFB9, OC90, OLFM1, P2RY1, PDCD10, PDLIM5, PDPK1, PEX14, PIANP, PITPNB, PPP1R9B, RAB11FIP5, RAB3GAP2, RCHY1, RPA2, RPS9, SHKBP1, SHROOM3, SLC16A13, SLC7A10, SNX33, SOCS5, SOX15, SPRY2, SYT15, TCAP, TH, TMEM59, TRAF6, TRPC4, TWF1, VTI1B, YOD1, ZNF639

Column: NIHMS1554664-supplement-Sup_DataSet_4.xlsx-GO_ALS_FB-Unnamed_90
Genes (85): ABI1, ABRA, ACD, ACTR3B, AHCYL1, ANO7, ANXA2, ARAP1, ARG1, CALCA, CDC50B, CDK1, CDK5, CDT1, CENPO, CHAD, CLTC, COL1A1, CPLX3, CYP4F22, DBI, DEAF1, EIF2AK3, ELAPOR1, EPS8, FZD8, GABRB3, GLUL, GPC6, GPHN, HEXA, HOXA7, HSPD1, INPP5K, IRS1, KCNA7, KLHL33, LARGE1, LARGE2, LATS2, LGMN, LIN7A, MAP1B, MAPKAPK3, MARCHF6, MMEL1, MRPL36, NDEL1, NOLC1, NYAP2, OVOL2, P2RX4, PARP2, PEX7, PI4KA, POGLUT2, PPP1R13L, PRELP, PRKCA, PSMC3, PSMD2, PTBP3, PTF1A, PTPN6, RAD1, RPTOR, SEC24B, SHC1, SLC34A1, SLC38A9, SLC39A5, SLCO2A1, SNX19, SOX4, SULT1C4, SURF1, SYNGR2, SYT6, TMEM170A, TMIGD3, TNFSF13B, UBE2B, VPS4B, XCL1, ZFP36L1

Column: NIHMS1554664-supplement-Sup_DataSet_4.xlsx-GO_ALS_FB-Unnamed_91
Genes (83): ABI1, ABTB2, ADAM17, ADH4, AKR1C3, ALDH1A3, ALX1, AP2A1, AREG, ARRB1, ATF1, B4GALNT2, BCL11A, BLK, CCN2, CD83, CELA3A, CENPV, CHAF1A, CNOT1, CYCS, EIF4E, ERBB2, FCER2, GABRR1, GCNT1, GOLM1, GRK7, GRM5, HCAR2, HSF1, HTR1B, HTR3A, IFI30, INHBA, INSR, ITPR2, KLHL3, KY, LEP, LRPPRC, MAL, MAPK13, MAX, MLH3, NEK9, NFKBIE, OSBPL1A, PCSK9, PDGFC, PIGR, POGLUT2, POSTN, PRICKLE1, PRKAG3, RAB5C, RFTN1, RGCC, RPS21, SAMD8, SEMA4C, SLC12A6, SLC17A7, SLC25A25, SLC6A6, SLITRK5, SMAD3, SNCA, SPIRE1, SPNS3, SPRY2, STUB1, TMEM9, TPTE2, TRIB1, TRPV4, UBE2L3, UBE2U, VAMP2, VMA12, WNT5A, YOD1, ZFYVE21

Column: NIHMS1554664-supplement-Sup_DataSet_4.xlsx-GO_ALS_FB-Unnamed_92
Genes (84): ABHD3, ACVR2B, ADAM10, ADAM17, AKR1C4, AKT1, ANK2, AREG, ARHGAP9, B4GALNT1, BAG5, BBS4, CAV3, CDK5R1, CDKN2A, CENPE, CHSY3, CNIH2, COL4A1, CTSK, CYP7B1, DGAT1, DLAT, DOC2B, EDN3, FAM170B, FOXO3, GNAT1, GOLGA2, GPHRB, GPX4, HOXC13, IFIT5, IL1RN, KCNIP2, KIF25, KIF2C, KLF4, KLHDC8B, KLHL11, LRRK2, MAD2L2, MAP1B, MAP2K1, MAP3K5, MAPK3, MIS12, MND1, MYBPC3, NGF, NLGN2, NR1D1, PCSK9, PDCD6, PIK3C2B, PIK3R1, PLIN3, RAPSN, RDH5, RHCG, RIPK2, RPS7, RRAGC, SCNN1G, SCRIB, SEC16B, SHPRH, SLA2, SLC12A9, SLC1A6, SLC6A11, SLCO3A1, SNX33, SPNS2, SQSTM1, STX11, STX2, TGFA, TPM4, TXNDC5, UFSP2, UGT1A6, VDR, VNN1

Column: NIHMS1554664-supplement-Sup_DataSet_4.xlsx-GO_ALS_FB-Unnamed_93
Genes (82): ABAT, ACTR2, ACVR1, ADAM15, ADORA1, ANXA2, ARF1, ASB15, ATF5, ATG7, ATP1A3, AXL, BMP4, BOK, C10orf71, CACNG2, CACUL1, CBLN1, CCL21, CCN3, CD2, CHMP4B, CPE, CYP27C1, DDB1, DUSP22, ECE1, ECM1, EGFR, EPHA2, FGD5, FHOD3, FUT4, GPC2, H3-3B, HOXC11, HYAL1, ICAM4, IRF3, KCNJ2, KCNK15, KCNMB4, KL, KLHL32, LALBA, LAMTOR4, LRP4, LRTM2, MAP4K1, MRPL52, MSX2, NDUFC2, NLGN2, OS9, PARP16, PDE3A, PIK3R1, PLA2G2F, PPARD, PPARGC1A, PTPN6, RGPD8, RPN2, RPS6KA4, SDHD, SEC24C, SEPTIN2, SERPINB13, SETD2, SLC14A1, SLC26A7, SLC41A1, SMPD2, SNX19, SYCP3, TCAF2, TCF7L2, THAP4, TIPE3, UBXN6, YOD1, ZRANB3

Column: NIHMS1554664-supplement-Sup_DataSet_4.xlsx-GO_ALS_FB-Unnamed_94
Genes (82): ACER2, AKR1C1, APOA2, ARL13B, ARL2BP, ARNT, ARRB2, ASB10, ATP6V0B, AVIL, BCL10, BRCA2, CACNB3, CCND1, CCT6A, CLCN3, COMMD7, CYP11B2, DYNC1LI1, ECRG4, EGF, ERRFI1, FOXP2, GBP2, GLP1R, GLUL, GRIN2D, H3-4, HBA1, HEXA, ICAM5, IL12B, IMPA1, ITGAM, KIF14, LAMC1, LRIG2, LSM11, ME3, MGAT5B, MOS, MSTN, MTOR, MYRF, MZB1, NRXN1, NTRK2, OPRM1, PDE4DIP, PIGC, PIH1D1, PLA2G6, PLRG1, POFUT4, PSEN2, PTTG1IP, RAB1A, RGMA, RGS14, RPL38, RPS15, RUNX2, RYR2, SAMSN1, SERP1, SHLD2, SLC22A8, SLC38A2, SLC51B, SLN, SNX19, SNX21, SPRY1, SYNDIG1, SYT4, TMEM129, UBE2V2, USP8, VHLL, WDR36, XRCC3, ZNF746

Column: NIHMS1554664-supplement-Sup_DataSet_4.xlsx-GO_ALS_FB-Unnamed_95
Genes (80): ADGRB3, ARF3, ARHGEF2, ATP8A2, BCL2, CACNG7, CADM4, CAMLG, CDC25C, CENPX, CHEK2, CKAP4, CLSTN3, CYP26C1, CYP8B1, EEA1, EFNA1, ERBB2, FBXO25, FEZF1, FGF5, FOLR1, FOXO3, FZR1, GAL3ST4, GCM2, GLP1R, GOLGA7, GOLPH3, GPR37L1, GPX3, GSN, HADH, IL1B, IRS2, KCNS3, KIF2B, KPTN, MARCHF1, MDK, MGAT2, MICAL1, MPHOSPH8, MRPL57, MTOR, MYL11, NAGPA, NOG, NPLOC4, NXNL1, OPA1, OSR1, OVOL1, PAEP, PCID2, PDE4D, PLA2G4D, PLSCR3, POLM, POU4F2, PRKACB, PRKCI, PSD3, REN, SCRIB, SDCBP2, SDHAF4, SLC22A9, SLCO1B1, TACR1, TARDBP, TCAF2, TEX2, TGFB3, TNP2, TOR1A, TTYH1, UMOD, WARS1, WNT10B

Column: NIHMS1554664-supplement-Sup_DataSet_4.xlsx-GO_ALS_FB-Unnamed_96
Genes (80): ADAMTS7, AGRN, ANKS1B, ANO4, ATP1B1, BCL2, BEST1, BMPR2, CAMP, CCNB1, CDK5R2, CDKN2A, CEBPG, CHEK2, CHSY3, CIT, CKAP2L, COL5A2, CYP4F2, EPHA7, FAF1, FCGR1A, FGF2, FHOD1, GADD45A, GPER1, GPLD1, HOXD9, IDE, IGFBP5, IL4, IQCF1, IQGAP1, IRAG2, ITGB2, KCND3, KCNE1, KLHDC3, LMF1, LMO4, LRSAM1, MCF2L, MIB2, NDFIP2, NEK9, OXA1L, P2RY6, P3H4, PDGFRA, PDPK1, PLCH2, PLSCR1, PPP3CA, PREPL, PRMT1, PRMT2, PTCH1, PTGES3, PTK2, RECK, REG3G, RELA, RGMA, RHBDD1, RPL4, SLC37A2, SLC5A5, SMPD4, SOX21, STC2, STX2, TCN2, TGFB1, THRA, TIAM1, UBB, UGT1A1, UGT3A2, WNT10B, YKT6

Column: NIHMS1554664-supplement-Sup_DataSet_4.xlsx-GO_ALS_FB-Unnamed_97
Genes (77): ADAMTS19, AKR1C3, AP5S1, APOD, ARRB2, ATL1, BCL2, BECN1, BRD4, BTBD9, CAPRIN1, CAV3, CCDC126, CHUK, COPZ1, COX6A2, CYP2R1, E2F8, ECSCR, EGF, EGFR, EIF4H, GABRA2, GPR161, GSN, HBB, HERC4, HGS, HLX, HMGCR, HSPE1, IHO1, IL18, INSIG1, IRF1, KCNN1, KLB, MRGPRF, MRPL11, NAAA, NEUROD2, NLGN1, OPTN, OTUD4, OTULIN, P2RY6, PCYT1A, PFKL, PIK3CG, PLXNB2, PSMG2, PYCARD, RAB38, RPE65, RPL26, SACK1B, SCN11A, SEC24D, SELENOK, SERP1, SLC4A10, SLC51B, SOCS6, ST6GALNAC4, TADA3, TEX14, TOM1L1, TOPORS, TRMT112, UBB, UGGT1, VAC14, VAMP8, VDR, VIL1, VILL, WASF2

Column: NIHMS1554664-supplement-Sup_DataSet_4.xlsx-GO_ALS_FB-Unnamed_98
Genes (77): A1CF, ADCY5, ADH7, AGAP2, AKR1C4, ANKH, AP1S3, APAF1, ARF4, ARRB2, ATP4A, B3GALNT1, BCL2, BCL2L14, BCL6, BLOC1S6, CACUL1, CNOT2, COMMD1, CPEB1, CXCL12, CYP4F2, DPM2, E2F8, FHL2, FLNB, GDF7, GPR149, HABP2, HAP1, HIP1, ITGA9, KIF2C, KLF16, KLHL14, KNG1, LRRK2, MAGI2, MCM8, MIMS2, MINK1, MON1B, MRPL48, NCBP1, NEURL1, NLGN2, NOTCH1, PHACTR4, PIK3R5, PIN1, PINK1, PIP4K2A, PRMT2, RAB5B, RPN2, RPS27L, RXRA, SCN5A, SCNN1B, SEMA4F, SENP2, SGMS1, SGPP2, SHCBP1, SIRT3, SLC2A1, SLC30A8, SLC9A5, SNX4, SOX9, STING1, STX16, SYTL1, THEM4, TNKS, TOR1B, TRAPPC12

Column: NIHMS1554664-supplement-Sup_DataSet_4.xlsx-GO_ALS_FB-Unnamed_99
Genes (77): ABCD4, ACTG1, ACVR2B, ADAM12, ADORA2A, ADRA1A, AFAP1L2, ANGPT1, BCO2, BTBD18, CACNG8, CAPN10, CARMIL2, CCT5, CD86, CDC25A, CDS1, CNIH2, COMMD1, CPT1C, CRY2, CYP1B1, CYP4A11, CYP4Z1, DBNL, FAF1, GGA2, GOLT1A, HDAC3, HPN, HTR2B, ID2, KNDC1, LYN, MAP3K8, MAPT, MYO1B, MYRF, NKX3-1, NUF2, PAX8, PDHA2, PFN1, PIK3R5, PIM1, PSENEN, RAB35, RAC1, RFNG, RIPK2, RPS27, RPTOR, RWDD1, SAR1B, SFRP2, SHISA7, SLC26A1, SLC26A2, SLC2A8, SLC30A3, SLC44A3, SMARCC1, SMURF1, STK11, TCP11, THAP1, TLR6, TONSL, TOP2A, TOR1A, TRIB1, TRIM36, TRIM71, UMODL1, VEGFC, XRCC3, ZNF804A

Column: NIHMS1554664-supplement-Sup_DataSet_4.xlsx-GO_ALS_FB-Unnamed_100
Genes (77): ABCC11, ADAM17, ADH5, ADTRP, AKR1C1, ANK2, ARFGEF3, ATP10A, ATP6V1B1, BANF1, BCL10, BCL11B, BNIP3, CALR, CAT, CC2D1A, CCNY, CDH2, CDKN1A, CLDN17, CLIC3, CLP1, CNPY3, CSGALNACT2, CYP4F12, DOCK4, DPM2, ERBB2, FBXO4, FOSB, GLTP, GOLGA8B, HAP1, HES1, HGS, HORMAD1, ICAM2, INS, IQCB1, KCNE3, KCNH1, LDB3, LRIG2, LRRC14, MAPK12, MPC2, MYH2, MYO1G, NOD2, NSUN3, PAMR1, PDE4B, PDE9A, PIK3AP1, PKD2, PLD2, POMC, PRKCD, PTK2, RAB11A, RAB3C, RANBP3L, RILPL1, RMND5A, SCN1B, SDCBP, SFRP1, SLC22A7, SMARCC1, SNAPIN, SWI5, TACR1, TBC1D32, TBR1, UBE2V1, UCN, VPS4A

Column: NIHMS1554664-supplement-Sup_DataSet_4.xlsx-GO_ALS_FB-Unnamed_101
Genes (75): AGRN, AKR1B10, ALG10B, ARF1, ATP13A1, ATP1B2, B3GNT2, BAG3, BOK, CALM2, CCND2, CCZ1, CDC50A, CDKN2C, CERS5, CHRNB1, CTDNEP1, CTSH, CYP4X1, DAB1, DACT1, ERMN, FBXO28, FERD3L, FGF5, FOXH1, GADD45GIP1, GJB6, GSC, GSDMD, HELB, HHLA2, ILDR2, KCNE3, KCTD13, LRRK2, MAP2K5, MEF2D, MEIOC, MR1, MTTP, NBR1, NDUFAF2, NEUROD2, NKD2, NLRP7, NRG1, OTOF, PAX1, PCNA, PDCD6, PLA2G2C, PLSCR5, PPARD, PRKCA, RUNX2, S100B, SGMS2, SH3RF1, SKIL, SLC34A2, SLCO2B1, SNAP47, SNX6, SOCS5, SOX12, ST14, TBC1D20, THADA, TNFSF12, TNKS, UBE2L3, UBE2S, VAV1, VTN

Column: NIHMS1554664-supplement-Sup_DataSet_4.xlsx-GO_ALS_FB-Unnamed_102
Genes (74): ADAM10, ADH4, AKT1, AUNIP, BHLHE40, BMP8B, BNIP3, CCNB1, CD8A, CEBPA, CLIC6, CLSTN1, CLTA, CPE, CYP4F3, DAPK1, E2F7, EGFR, EHD4, ELOC, ENSA, EREG, ERP27, ETAA1, F2RL3, FANCD2, FGF2, FKBP1B, FZD9, GCG, GFI1, GHR, GPR68, GRIK5, HAP1, HAS2, HES3, KCNA3, KCNN4, KCNS3, KDF1, KIT, MPHOSPH8, MRPS23, NDUFS4, NOTCH1, OTUB1, OVOL2, OXTR, PARP2, PARVB, PKN1, PKP4, PLA2G2A, PODXL2, PRKAR1A, PRSS53, PSMD2, RNF180, SAXO1, SCN4B, SEC24A, SH2B2, SLCO1B3-SLCO1B7, SLCO5A1, ST8SIA2, SYT2, SYT5, TAS1R2, TNP2, TRPC6, TUBB2B, TWIST1, WNT3A

Column: NIHMS1554664-supplement-Sup_DataSet_4.xlsx-GO_ALS_FB-Unnamed_103
Genes (71): A4GALT, ACTR2, ADAMTS12, ADM, AKR1C4, BTC, CDC73, COL2A1, CRTAM, CYP27C1, DPYSL3, DYNC1LI1, ECSCR, EGF, ENPP6, EPHA2, FAM20A, GOT1, GPR35, HAP1, HRC, ID3, INO80, ITGA5, KCNJ10, KCNMB3, KIF5A, LMNB2, LOX, LRP1, LRTM1, MAP3K5, MAPK15, MCMDC2, MRPS11, NCF1, NLRP3, NPM1, OCA2, OLFM2, PINK1, PLA2G2E, PLPP2, PRNP, RAB5A, RABGEF1, RYR1, SEMA7A, SEPTIN1, SHISA6, SLC12A4, SLC26A7, SLC28A2, SLC37A1, STXBP4, STXBP5L, TACR1, TBX3, TCF15, TFR2, TMEM108, TNIP2, TRIM72, TRPC6, TULP4, UBE2V1, UGT2B7, UQCRQ, WNT1, WNT7A, ZAP70

Column: NIHMS1554664-supplement-Sup_DataSet_4.xlsx-GO_ALS_FB-Unnamed_104
Genes (72): ABCA4, ADAM17, AHSG, AIM2, AKR1C4, ANO10, APOA2, B3GALT1, BAIAP2L2, BMP2, BOK, CCN1, CCN2, CENPC, CFL1, CNNM2, CYP4A11, EGR1, ESD, FABP5, FXN, FZD7, GNA13, GPI, GPR35, HAX1, HSPA8, ILDR1, ITGA4, KCNB2, KCNG3, LEF1, LGALS9, LYN, MAP2K6, MED7, MRPS16, MYL6B, MYPN, NPM1, NRXN1, PARP6, PCK1, PDPN, PHLDA2, PIK3C2G, PLAGL2, PLCG1, PTPN13, PTPN2, RELN, RHOV, RPAIN, SCAP, SEC13, SIGMAR1, SKIL, SLC12A4, SLC1A1, SLC25A38, SLC5A6, SLC5A7, SMURF1, SNX9, SPARC, SPTBN2, SPTY2D1, ST14, TAF10, TAOK3, TRPM4, UBE2U

Column: NIHMS1554664-supplement-Sup_DataSet_4.xlsx-GO_ALS_FB-Unnamed_105
Genes (71): ADRA1A, ALG14, ARL6IP5, ATP8A1, BFSP1, BOD1, BSND, CCAR2, CCDC136, CD1D, CDKN1A, CDT1, CEBPA, CHMP6, CPT1B, CXCL8, DGKQ, DNM3, DPY19L2, EPHA5, GPC2, GPR3, HBA2, HEYL, HIP1R, HOXB2, IRF3, ITPKA, ITPRID2, KCND3, KCNE1, KLHL11, LAMTOR3, LIN7C, LIPC, LOXL3, LRRN3, MTMR6, NCS1, NDUFB6, NODAL, NR3C1, NRXN1, NRXN2, NTRK2, OTOF, PASK, PDZD7, PEX5, PIGK, PIK3R1, PLXNB1, PPP1R12C, RINT1, RPL35A, S100A11, SCN8A, SERPINA10, SH3RF2, SKA2, SLCO1C1, SPP1, TEP1, TFAP2A, TGFB1, TNFRSF10B, TNNT3, TSPYL5, UCHL1, VPS18, WNT3A

Column: NIHMS1554664-supplement-Sup_DataSet_4.xlsx-GO_ALS_FB-Unnamed_106
Genes (70): ACTR2, AHNAK, ARFIP2, BAIAP2, BBS4, CACNB4, CAMK2G, CARD8, CD1A, CDCA5, CEP63, CLASP2, COLQ, CRPPA, DDX6, DEGS2, ECSCR, EEF1E1, EGFR, EPHX2, F2RL1, FBXW7, FGF23, FZD4, GABRG1, GHRL, GLIS2, GRB2, GXYLT2, HAND2, IDO2, IGFBP2, KCNJ14, KCNT1, KLF2, LRRC8C, MDM2, MFGE8, MMP21, MRPL54, NDUFB8, NECTIN2, NODAL, NPM1, NRXN1, PIGM, PIK3R1, PIK3R5, PLRG1, POLN, PRDM5, PRMT1, RAB3GAP1, RNASE10, SHARPIN, SLC30A3, SLC30A4, SLC38A4, SNCA, ST14, SVIL, TEAD1, TMOD3, TNFRSF8, TNNI2, UBB, UBE2L6, UBE3A, VIP, VPS11

Column: NIHMS1554664-supplement-Sup_DataSet_4.xlsx-GO_ALS_FB-Unnamed_107
Genes (71): ADD3, ALDH1A2, APOC2, ATP6V1B1, ATP8B3, BCHE, BCL2, BECN1, CACNB4, CAV3, CCND1, CD1C, CDKN2B, CERS2, CPLX2, CRY2, DVL3, EGFR, ERBB2, ETV6, FAM110C, FBXL22, GABRB1, GATA5, GATA6, GINS2, GPD1, GPER1, HAS2, HBG2, IAPP, IGFBP4, IL36R, JAML, LANCL2, LRRC8D, LRRN1, MAFG, MFHAS1, MFSD2A, MRPS23, MTMR14, NAPB, NCAPG2, NECTIN1, PARVG, PDCD6, PLCB1, PTPN11, RNF111, RPS27L, SEMA7A, SETD2, SEZ6L2, SIX1, SLC15A4, SLC22A9, SLC6A4, SSBP3, STARD10, STX1A, STXBP3, TAF3, TGFB3, TMPRSS15, UGT2A1, USP44, VAMP2, WNT1, YOD1, ZDHHC2

Column: NIHMS1554664-supplement-Sup_DataSet_4.xlsx-GO_ALS_FB-Unnamed_108
Genes (70): ADAMTS3, ADD3, ADRA2A, AEBP2, AMIGO3, AP1AR, AP5S1, ARF6, ASGR2, ASIC2, BTRC, CD1B, CD81, CDK5R1, CDKN2A, CRH, DEGS1, EPHB6, ETV5, FBF1, FGD4, FGG, FKBP10, FOXA1, FOXP1, FZD1, GALR2, GPNMB, HCRTR1, HPCA, IRF5, KCNK4, KLF11, KLHL12, LAPTM4B, LIN7C, LYN, MADD, MSX2, MTDH, MTSS2, NPLOC4, NR1H2, NRAP, PARK7, PDGFA, PLA2G4F, PRMT3, PSMC3IP, PTGDR2, RAD51B, RDH14, RNF166, ROMO1, RPTOR, SDHAF2, SERPINA12, SLC13A4, SLC24A4, SLC26A6, SNX9, SOCS4, SRC, TGFA, TNRC18, TRAP1, VAV1, VWC2L, XXYLT1, ZP4

Column: NIHMS1554664-supplement-Sup_DataSet_4.xlsx-GO_ALS_FB-Unnamed_109
Genes (71): ANAPC2, ANGPTL8, ANK3, ASCL1, ATG14, BCL2L12, CACNA1B, CACNG1, CAV3, CCR2, CD1E, CD81, CENPW, CNTNAP2, COA6, COA8, COL5A1, COL6A2, CPT1C, CYP2A13, DRD2, ERBB2, FAF1, FES, FGB, GALNTL6, GAS2L3, GCH1, GCK, GRIN1, H3C13, HOXD3, HUS1, IHH, JCAD, KCNC4, KPNA2, KRT18, LRRC4C, MIF, MKI67, MRPL40, MTBP, MYL4, NDFIP1, NDRG1, NFKBID, NTRK2, PIGK, PIK3C2B, PIN1, PIP4K2C, PLA2G2D, PLA2G6, POLK, PPP3CA, SHANK3, SLC12A6, SLC4A2, SPPL3, SUMF1, SYBU, SYVN1, TACR1, TEK, TOPORS, UBE2Q1, UGT1A1, VAMP4, WDR19, WT1

Column: NIHMS1554664-supplement-Sup_DataSet_4.xlsx-GO_ALS_FB-Unnamed_110
Genes (69): AKT1, APP, ARF4, BDNF, BECN1, BHLHA9, C5, CAMK2G, CAMKK2, CCDC69, CCL11, CD46, CHMP2A, CNIH2, DLG2, DOCK4, DST, DYNC1I1, EPGN, EPO, GRHL3, H1-10, HMGB2, HOXD13, IGFBP2, IL10, INCENP, INPP5K, JDP2, KCNB2, KLHL10, LIN7C, LRRC10, LRRK2, MB, MBIP, MYO1F, MYOG, NPIPA1, NPR1, NYAP1, OC90, PDE4B, PDHB, PIGM, PLPP3, PTPN11, PTPN6, PYDC1, PYURF, RAMP3, RAP1B, RHBDL2, RPS23, RXRA, SBF2, SLC5A2, SLFN11, SNX16, SSH2, STIM2, TCF7L2, TNN, TOP2A, UGT1A8, UGT8, VAMP8, VDAC2, WLS

Column: NIHMS1554664-supplement-Sup_DataSet_4.xlsx-GO_ALS_FB-Unnamed_111
Genes (68): AGGF1, ANKRD27, ARHGAP32, ARHGAP35, B4GAT1, BARHL2, BRF1, C1QC, CANX, CATSPER1, CCL19, CCN1, CCN6, CDK20, CDK5R1, CHEK1, CRABP2, CTDSP2, DISP1, ECRG4, FBXL22, FCER1G, GABRB3, HAUS3, HGS, HYAL3, IL23A, ITGAM, ITPR1, ITPR2, KCNH8, KDM3A, KLF4, KMO, LRRC26, MX2, MYBPH, MYOD1, NDUFS5, NKX3-1, NOS1AP, NRXN1, OPN4, PANX1, PEX19, PI4KB, PKHD1, PLA2G4F, PRKRIP1, PTPRJ, RIGI, RPA1, RPS19BP1, SDHD, SLC13A5, SLCO1B3-SLCO1B7, SUPT4H1, SYNE1, SYT8, TCF7L2, TMEM175, TNFSF11, TNFSF4, TPM3, UGCG, UNC13A, ZFHX3, ZYG11B

Column: NIHMS1554664-supplement-Sup_DataSet_4.xlsx-GO_ALS_FB-Unnamed_112
Genes (67): ACE, ADAMTSL4, ATP7B, B3GALT6, C1QTNF12, CACNA1C, CAT, CCNE2, CCNT1, CDK5RAP2, CHMP1A, CHRNA7, CLINT1, CLIP3, CRABP2, DRD2, DSN1, DVL3, EPO, FHL2, FIGNL1, FOXA1, GBGT1, GHRL, GRIN1, GSX2, HBA1, HBA2, HBZ, HEXA, HVCN1, IRF8, IRS1, KLHL21, MICAL3, MSX1, MTSS1, MYB, MYBPC3, MYD88, PDE6G, PIP5K1A, PLA2G1B, PRELID1, PRNP, PROM2, PSMB4, PTGES3, PTMA, RAB11FIP2, RAB14, RIMS3, S100A8, SESN3, SHH, SLC16A3, SLC1A2, SMN2, SNX14, STAC3, TAGLN3, TOPORS, TTYH1, UGT1A7, WDR24, XPOT, ZP3
